Gene lists read by software from the paper's tables and supplementary files (Rummagene). Names were converted to human gene symbols, whatever the organism studied; row order is not kept.

Genes (58): CHAF1A, VEGFB, HOXA2, ARHGEF5, YWHAZ, FOXF1, BRINP2, INHA, NCOA5, STOX1, SLCO4A1, FLT1, RASL12, MEFV, HNRNPR, GATAD2B, KLF10, BAG6, FN3K, NUDT18, GATA2, CCR9, PGR, DDIT4, MYLK, STAT3, PCBP2, IL10RA, CAMSAP1, IFT74, MDM2, TSHB, EDIL3, ACVR1B, TRIM32, PDE4B, OR10W1, CLIP2, ACVR1, MYH15, FCER2, MAPK7, RANGRF, OPRM1, TUT4, FBXO25, ACTN4, OLFM1, OCLN, HIVEP1, PTEN, MSH3, NAPA, CSF2RA, PRELP, NUGGC, TAS2R46, PTPRZ1
Column: pone.0200003.s006.txt--Unnamed_1361

Genes (59): TRIO, DTYMK, CAB39, ZFPM1, IL1RN, AIF1L, ALOX15B, MRC2, SRC, FBXO5, CD79A, MYH3, TRAPPC1, IFNA13, DAP3, ROR1, IRS4, NMUR1, ATP7B, TRIM37, BIRC5, ACIN1, NCALD, EOMES, NPTN, AKT2, EPO, SSR1, MSRB1, ARHGEF15, USP14, EIF2AK2, ERO1A, ACVR2B, TPT1, ACTA2, ANGPTL3, WDR81, MYO3A, MAP3K5, NOP2, MAFG, OPA1, NDUFB11, PHB1, CCL17, LGALS4, PACSIN1, SULF1, ANP32B, SLC25A30, LIN7A, MEN1, EFNB2, LPA, ENC1, PFN2, ALOX12B, GPC3
Column: pone.0200003.s006.txt--Unnamed_1362

Genes (57): GKN1, MAP4, TMEM33, OR52K1, SPAG9, CIMAP3, CRYAB, SH3GLB1, OCSTAMP, FOXA1, GATA3, ADAM8, ROCK1, ZKSCAN3, FLT1, GPC3, SLC27A6, B3GNT8, TCF7L2, FOXM1, HFE, SNX13, PDGFC, LEF1, PSME2, PTGES, ZFYVE1, EZH1, ARHGEF5, CKMT1A, FGD2, HRK, RAB17, ALKBH1, NCKAP1L, ZNF281, ERBB2, SGK1, CBX8, OSER1, OR56A1, DMRTA2, SYK, CER1, GRAMD2B, TLN1, ANKRD33, PSMD10, RAG2, FABP3, DOK5, SKI, FNIP2, F2RL3, NEIL1, SERPINE1, OR2G3
Column: pone.0200003.s006.txt--Unnamed_1363

Genes (58): MAPK3, CUTA, ATXN10, DDX6, GABRE, DCUN1D1, CHUK, POU2AF1, SLC30A9, ALG10B, PROX2, KIF6, NT5C2, TLR8, IL12A, PHACTR1, CDK1, CUL9, VPS37A, KLRD1, ETV3L, TSPYL5, DOCK6, DRC4, HGF, TBL1X, LCE1B, PARP10, TSNAX, SLC39A5, FCGR2A, SNX24, ST18, MDFI, TNFRSF11A, PENK, PAK1, CC2D1A, OR52A5, ATF2, ITGA3, PLN, ALPI, MYH11, EIF2B5, STRA6, CKS2, FGD2, CBR4, NR0B2, DYNLT1, TLR4, INPP5K, SNAP91, CREB3L1, BEST1, PRELID1, EIF2AK2
Column: pone.0200003.s006.txt--Unnamed_1364

Genes (58): MTA1, STX5, CAPZA1, GRIN3A, NPNT, LAPTM5, TRIM6, CDK5, ADGRD1, ERLIN1, CCN1, NEURL1B, CLTC, APOA1, PPBP, LRP5, SLITRK1, PANX1, SYCP3, LRP8, CALR, SARM1, FIBP, NUP160, CHRNA1, DCUN1D3, STC1, E2F7, ERH, SLC18A2, POR, RHOH, SYNGAP1, COL3A1, KCTD11, OLIG2, CFHR1, SRSF12, TOM1L2, RNF10, GORASP1, ACR, GPR173, NFATC2, PTPRN2, ZNG1F, AGMO, AXL, IL12B, NFATC3, THY1, DAOA, MPI, RAP1GAP2, DNAH2, GCKR, MITF, FZD1
Column: pone.0200003.s006.txt--Unnamed_1365

Genes (59): CACNA1C, BMP8B, ANKRD26, OR10Z1, NLRP1, COPE, ANGPTL3, CHSY1, GABRQ, PSAP, ABHD2, FGF10, MAP3K20, EP300, S1PR5, GIMAP7, WNK1, CHRNA3, DNAJC3, SLC11A1, YBX3, FAS, SARS2, KDM7A, MEN1, H1-5, CRYBA1, INPP4B, PSMC1, WFDC1, FOXP3, SCN7A, CPM, STRA8, KCNQ4, DACT1, NRAS, TGFB1, MLX, COL27A1, ACADM, RAB2A, DNM3, LAMA3, NCAPD2, CSTF2T, TREM2, MDM4, HDAC4, DBX1, MAMDC4, IFNGR2, MAMDC2, ADAM9, SLC35D2, RNF126, TFAP2A, ERCC2, PAK1
Column: pone.0200003.s006.txt--Unnamed_1366

Genes (58): RNF139, UQCC1, MYO1C, HDAC7, IKBIP, JUNB, CDK5RAP3, TPM1, PAK3, CRH, IL7, NOS3, LMAN1, WNK2, NKX2-1, OTX1, SULT1B1, AIM2, PLA2G6, TGFB1I1, BCL2L14, ALOX15, SAV1, NADSYN1, CCT7, BMPR1B, KNDC1, SYT12, ANG, MAOA, H3C4, IFNB1, RAB7A, AMN, MKNK2, RAMP1, PSMB2, H3C6, TG, FHOD3, SIRT4, USP17L2, GNAL, PBX2, ASCL1, CD36, TBC1D3B, C3, WT1, CLIC1, HHIP, SOD1, PTGDS, RAF1, ATP2B4, NXF1, PRKN, PRKAR1B
Column: pone.0200003.s006.txt--Unnamed_1367

Genes (59): TEK, TIMP2, VEGFD, BMP4, SEC11C, CAPN3, EGR3, CNGA1, FGF19, C5AR1, CSF1, SIX2, ACE, MYOCD, SEMA3B, TRPV4, OR2L13, C5, OR1N2, NEURL1, AFG1L, MMP11, KIF18B, ZFPL1, MCF2, COL25A1, ATP6V0A2, KYAT1, MRPS26, EIF4E2, TP53BP2, H4C12, DPYSL2, SREBF2, TNFSF9, DEPDC1B, MED12, SLC35F6, RPL11, NGF, STRADA, KPNA1, F5, SLIT3, IFI16, TKFC, PSMC2, FGB, CDK1, CCR7, GBP5, MCM3, RAMP2, USP9X, WDR77, ARHGAP12, HLA-DRA, LIPE, NDRG4
Column: pone.0200003.s006.txt--Unnamed_1368

Genes (57): ANLN, POT1, ADRA1B, LRP1, PCSK9, FSTL3, MAPRE1, PRAMEF20, CDK9, CD300A, FMNL3, UVSSA, WNT3, MYH15, ATP2C1, ATP1A3, TRIM31, CNTN1, TNFSF15, OR2A1, GDNF, RACK1, F2RL1, GNA12, CACTIN, RPL7A, BMAL2, CYGB, POLR3C, IL1A, PIWIL3, BMP5, F2, NPPB, ADCY2, ANXA1, STAP1, KCNJ14, KSR1, GATA1, PRAMEF25, TRAF7, ANGPT4, NEFL, NTRK3, SCTR, ALKBH1, MMP17, MGST3, ATRAID, NME3, LAMA5, SLC1A4, PCM1, TIAM1, NODAL, ABCC3
Column: pone.0200003.s006.txt--Unnamed_1369

Genes (55): ANXA2, IL23R, TPX2, H4C12, OR3A1, ATF5, LIPF, SPIDR, CSH1, DIRAS2, TRAF2, NR1D1, HLA-E, TWIST1, CLIC1, PNN, KIF3A, PRDM1, GPRC5C, TRERF1, E2F1, SRCIN1, KRTAP4-12, ZNF536, RAB11A, SYK, STAR, PRAMEF5, FSTL3, SLC2A4, IFI16, DRD1, TCF15, CAND2, SLF2, RNF44, BCLAF1, SLC7A5, ITGB3, PLAUR, HYDIN, PPP1R15A, OR4C12, APOC1, JAK1, WWTR1, ALDH1L1, MAPK14, BCL10, UCN3, DERL2, SCIN, DRD5, PTDSS2, CCT6A
Column: pone.0200003.s006.txt--Unnamed_1370

Genes (59): TOMM34, PCSK9, APOA4, B3GNT2, MAPK7, STMN2, ASAP2, CSPG5, LYN, MTERF4, TSHR, HSD17B4, CCNB1, CDC42, RPS6KA5, ANXA2, IFT57, ATM, SH2B2, PRAMEF25, COL4A2, KRT26, GDF10, AGRN, MAP4K5, NLRP3, GCK, NOS3, PI4K2A, FCER1A, DEFB112, OR3A3, TRAF3, PRKCH, EFNB3, PHIP, KALRN, LOXL2, MAP4K1, ABHD2, PPP1R12A, CDK16, ITGB2, SUZ12, CTNNBIP1, ADCYAP1, KATNB1, MYO1E, MELTF, FRG1, P2RX4, BRINP2, ASIC2, IL17B, DNMT3A, VSIG1, SLURP1, PDGFRB, PDXK
Column: pone.0200003.s006.txt--Unnamed_1371

Genes (59): SERTAD1, CACNA1B, GPHRA, PSMA1, PIK3R5, NIPBL, DYRK2, PRKN, MYOCD, OR2B2, AGAP2, HDAC10, KL, IFNA17, ATP2B2, PRICKLE1, BCO2, BPIFC, RYR2, COX8A, MCU, ADAM17, TNIP3, NEURL1, CA7, RUVBL2, TNFRSF11B, ZNF280D, CRHR2, PINX1, NCOA2, SPRED1, NDUFS8, FN1, BRD7, TUBA4A, ALOX12, PHAX, SLC38A3, UBASH3B, CAMKK1, KCNK2, C1QBP, LCLAT1, NPPC, AP3M1, HYLS1, FGF4, TBC1D10C, OR8K3, KLK6, SEH1L, PRMT1, TRIM5, ADD2, OR10C1, STK35, BGLAP, SCEL
Column: pone.0200003.s006.txt--Unnamed_1372

Genes (59): MAP3K15, PACRG, ADORA1, RPS8, LRPPRC, WDR77, NACC2, IFI16, MMD, HGF, PSMD4, DLC1, TAS2R14, BCL7A, OR2AK2, AUP1, TCHH, YES1, CXCR3, DRD4, KISS1, PRKCG, SEC23IP, DZIP1, TLR10, ST6GALNAC6, IL1RAPL1, COG1, CCL21, UPP2, HSPA1A, CEBPE, GSK3B, NUP188, RET, PAWR, KDM3A, ZNF593, TTF1, HGSNAT, DLG1, CRHR2, CUL7, CORT, LGR5, ERLIN2, DCUN1D1, DTX1, MAGOH, DHRS4, PLD1, FGFR3, TCF19, CRYAB, VAMP7, IMPDH2, NSG1, TNC, PPIP5K1
Column: pone.0200003.s006.txt--Unnamed_1373

Genes (57): SQSTM1, EFNB2, PMEL, SETDB1, FABP4, VN1R5, CCNK, MATN1, NRIP1, IFT46, TNFSF18, EIF4B, IL15, SAT2, CROT, PFKFB2, SH2B3, RITA1, PTAFR, PTK2B, COL6A3, DAPK1, ITGA2, CXCR2, MMD, ESR1, ID1, AK9, CALCA, RPS23, TEK, CCL15, AEBP2, MMS19, PLD6, GUCA1C, CXCL12, EFNA1, RAP1GAP2, FOXF2, SGK1, ACIN1, OAS1, AFG3L2, TP53BP1, KDR, PDE6C, ANP32B, E2F7, PANK3, IGBP1, ZNF622, OR6C6, TCF12, CYCS, PDPN, ROBO1
Column: pone.0200003.s006.txt--Unnamed_1374

Genes (58): OR2T4, BYSL, GPR143, MYH2, PTEN, PRKCB, DEFB1, BCL2L1, GALR1, MKRN2, TNIP3, IL17RB, ATP1A3, MICU1, MYO1G, FBXO5, MAP2K6, ADAM10, CD27, PTGER3, EGFR, KLF5, KDSR, TMED3, ARHGAP11A, FGFR1, FKBP1B, AATF, VMAC, TNK2, IDH1, PARD3, NODAL, NUP107, GH2, GLO1, ATF2, DPYSL2, CIRBP, LEP, SPANXB1, MR1, MNT, TTN, GATA2, GZMB, LGALS3, DRD3, MRPL16, IL18, MAP3K10, FN1, ATP5PO, EPHA5, PSMD11, SMG5, BAD, WNT3A
Column: pone.0200003.s006.txt--Unnamed_1375

Genes (59): LOX, DUSP16, NOS1, PRKD1, ADGRG3, ST6GALNAC4, F2RL1, CCNE1, RAB24, FGF1, NTRK1, SUMF1, NTRK2, ABHD12, WDR12, PDGFB, SERPINB9, NRG2, MEIS1, P2RX1, DERL1, NLRC4, GRB2, CYP26C1, IFNA10, TNFSF11, WDTC1, IFNGR1, TNNC1, IFNL3, ZNG1F, DUSP11, RB1, GPHA2, OR5H1, RAB25, SIRT2, SRPX, RBFOX2, NPTX1, GPAM, PSMB9, DMAC2L, EIF2B1, TRIM6, P2RX3, MLANA, SLC8A2, PIPOX, BCL6, HNRNPA1, SPARC, POC1B, ACP3, DUSP19, PPM1E, PAQR6, COL11A2, SCRT2
Column: pone.0200003.s006.txt--Unnamed_1376

Genes (58): SHC1, GDF9, SS18, C10orf90, OPRD1, AP1AR, FXN, ELN, ITPKB, MEN1, PTGES, FUT2, CAPN10, CCNB3, GCH1, HOXB5, SLC22A6, KRTAP19-5, SCARA5, GABARAP, CDC42BPA, IGFBP2, RIGI, OR4X2, DUS2, LCP2, TFAP2A, MED1, ADAM17, CFTR, CCBE1, NCAN, MYADM, CCR2, FGF13, TTK, DISP3, ADCY1, SYVN1, OXGR1, PRKCZ, RAP2C, UTP23, EPHA5, GOLGA4, GNAI3, CEP126, CRB1, CAMK2G, PADI1, CDC123, GAS2L1, HTR2A, RPTOR, ZFAND6, C1QC, MAN1B1, CXCR4
Column: pone.0200003.s006.txt--Unnamed_1377

Genes (57): ATP5IF1, INSR, NR1H4, HIPK3, TAS2R14, MGST1, STK24, HTT, IGL, SMC2, ACAP2, DAB2, KDM4A, TRPC1, RARB, USP2, FCGR2A, LGALS16, TSPYL5, PITX1, TINF2, UBQLN1, CX3CL1, OTX2, RRBP1, CUL4A, TRADD, SPAST, GTF2I, SLX4, PDE4C, CCR1, HOXA7, SF3B3, GCLM, AMDHD2, SMPD1, STRA8, PIK3R2, CCL3L3, NOS3, OXT, CLU, ZNF385A, NPTN, FAS, PSMC5, RB1, CD8A, IFNA4, AURKC, SEC24B, SKA1, RTN4RL2, ATOH1, BLOC1S1, KCNMB1
Column: pone.0200003.s006.txt--Unnamed_1378

Genes (57): NUP43, LTF, SLA2, FLOT1, P3H3, MRGPRE, LPAR1, ELAVL1, HSP90B1, NCR3, CDC42, SPNS1, PEA15, STK11, MLH1, MAGEE1, SIRT1, HTR1A, NKX2-2, GJA1, GPCPD1, UBE2J1, ZDHHC9, TMOD3, MAGEL2, TPCN2, IL1R1, NEU1, TBC1D3H, ANXA3, PTAFR, CXCL11, RFC3, MNAT1, GEMIN5, IL10RA, LPAR2, CNP, RGPD3, ACMSD, ATP8B1, TNFSF18, DHFR, SMAD1, BLOC1S3, NUP107, MTMR2, TERF1, HADHA, PRKD2, S100A11, DCK, CIB1, HTR3E, EREG, EPHB6, AMHR2
Column: pone.0200003.s006.txt--Unnamed_1379

Genes (58): MAPK3, SWAP70, HOOK1, ADGRG1, WWC3, ERBB2, SPON2, OR8U9, C5AR2, GLRA2, GTF2H2C, SSTR2, DVL2, NTRK1, TGS1, STAP1, EIF1AX, GABRA5, ARHGEF10L, SFRP4, DUSP18, ITGB6, WDR35, PPP3R1, TTLL5, H3-3A, PTGER3, NF1, RAB33B, ADORA1, RIPK2, SYNJ2, OR51G1, ACER2, LIG3, DYNLL1, IFNGR2, SYNDIG1, PTPRA, FOXA1, HSF1, PKP1, G6PD, LATS2, SEC22A, OAZ3, AURKA, SRR, SIX1, CRYAB, RPL10, GATA3, OR8K3, ATP5IF1, RRAS2, TKFC, PDHB, DENND2B
Column: pone.0200003.s006.txt--Unnamed_1380

Genes (58): HERPUD1, OXR1, OR2J3, ADAM19, PELI2, ARG1, SPHK1, OR1I1, DACT2, CX3CR1, GNAZ, IRF7, SNCA, RBPJL, NPLOC4, CD74, HOXA5, H2AX, CLK1, TWF1, THOC5, ACIN1, ITGB2, LEFTY1, TEK, CSF2RA, FGR, RPAIN, ACVR2B, CD47, IRF3, RPS27A, PSMD7, RBPJ, PRKG2, AIMP2, TNFRSF21, TRAF1, LYPLA2, PLA2G15, SMAD3, NUP133, ESR1, CASP2, CNIH1, ACD, TBX6, WNT3A, PDE3A, PCNT, AICDA, CDS1, ALG1L2, CSF1, MYO1G, TNFRSF1A, IL17RB, PDLIM2
Column: pone.0200003.s006.txt--Unnamed_1381

Genes (56): MED13, AKIRIN2, AXL, DNAI1, UBL4A, B4GALNT2, IMPACT, S1PR4, CALCRL, MEF2C, CHRNA1, MYL6B, WNT10B, LZTS2, CGAS, PSMD9, HAS2, MPC1, MTMR7, IFIT2, RPS6KB1, ESR2, AP3M1, WNT5A, CLEC4C, DAP, SYT16, TFAP4, SOD1, ACTN3, XBP1, ACSBG1, ATM, CCNB3, RXRB, KLHL20, FHL2, HIPK2, PPY, SNF8, PAGR1, HNRNPAB, CHRNA10, GNAS, P4HB, PHF11, RBFOX2, BEND3, RTN4, TNFRSF10B, LUC7L3, PSAT1, ARHGEF7, SOX10, HMOX1, MAGEA2B
Column: pone.0200003.s006.txt--Unnamed_1382

Genes (56): ELANE, OR2J2, CXXC5, RHOA, ECT2, SCAF11, MAGEC2, PTPRE, EDEM2, TENM2, F12, SAA1, ARHGAP21, KCNJ15, PCDH12, CDK7, FGF8, MICALL1, CALY, SIRT1, NOD1, FRYL, BORA, VAPA, EFNA4, FNBP1L, MRPL46, EID3, BATF, GLS, PLA2G2D, OPA1, IGF2, SENP2, ANKRD17, ACTA1, JDP2, SERPINF2, IFNB1, TARS3, ACTN3, PLAUR, MCRIP1, CCDC62, HOXB2, TNFRSF10A, SLC35A5, CCKAR, CDK5RAP1, ADRA2B, FUOM, SSH3, TIRAP, DYDC2, GPHRB, KRTAP9-3
Column: pone.0200003.s006.txt--Unnamed_1383

Genes (56): KIF1C, PER1, CASP8, RGS19, SIRT7, PSMA7, AP3B1, COP1, ALDH9A1, LRIF1, USP33, P2RX4, DENND4A, SETD7, DLG4, NRXN3, RPL38, DAG1, MDH1, H4C16, TRAT1, PSMA8, GABRG2, ZEB2, HSP90AA1, C4A, CUL4A, ZFAND4, ZMYM1, FGFR1, AVIL, TXK, NR1H4, HRAS, ERBB4, LIN7B, MAP4K2, ACVR2B, H2AC21, IRS1, TNFRSF11A, ACVRL1, MTRF1L, TNF, LIMK2, HNF4A, SYNE2, DRD5, ATP1A1, EIF3J, PNOC, AKR1C2, APOE, CENPC, BECN1, KRTAP22-2
Column: pone.0200003.s006.txt--Unnamed_1384

Genes (57): LRP1, PGBD1, DNAJC9, FGG, PRKRA, PRAMEF6, PSMC6, LGI1, NKX3-2, RPE65, TRIP6, C8G, HSPA1A, IL27, LPAR1, TNNC1, CBX8, SMN1, CSF1R, HAND1, GHSR, PKP2, NEUROD1, FOLR1, CXADR, ARHGAP11A, IK, ASB2, HSPA5, PPIA, RASGRP2, CTNNA1, MAP4K3, PSMD14, RCN2, F8, MNDA, ATP1B1, ATP6V1B2, ALOX5, WT1, ADAM9, CNTNAP1, FGFR4, OR12D2, DDHD2, SIAH1, ANKS6, EDA2R, SHTN1, EXOSC4, EP300, HSP90AB1, CHCHD5, TNFRSF1A, TOR2A, DYNLT1
Column: pone.0200003.s006.txt--Unnamed_1385

Genes (57): CTSB, TTC21B, SNX9, DNAJC27, PTPRJ, CDH13, SAR1B, PLCE1, REEP4, SEMA4D, NAPRT, RPS27A, ATAD1, ISLR2, RAB17, AXL, RARG, TRAF5, NHLH1, CD81, INSIG2, PSMC5, SERPINF2, HAUS6, CPSF4L, IGF2BP1, PLCB3, HSP90AB1, NDUFV2, GNB2, UTRN, TBC1D16, MYB, GLIS1, BBS2, CCND1, ANKS4B, PLA2G3, USP18, GALR2, SFRP1, CDK5R1, RGPD8, TIMM8B, SLC16A8, RAB3A, ITGA3, GFAP, BRCA2, SULT1A3, SRPK2, ADCYAP1, RHOD, ZNF365, PSMC4, LDB1, MXD3
Column: pone.0200003.s006.txt--Unnamed_1386

Genes (55): CYP4A22, ENTPD1, COL7A1, ITGB4, KDM6A, PTPRU, COX10, RPS7, ZRANB1, ABCB6, FKBP1A, NUP85, PTPN22, SKI, LRP5, PAX9, ADH6, RNF128, ZFP91, ARAF, OR1N2, RAB3A, PRKCZ, SHANK3, RABGEF1, PRKD1, RHOB, H2AX, UPK1B, PDGFD, IFIH1, CX3CR1, IFNA2, EPOR, KAT2B, LGI3, SOX11, BLNK, BRD7, EZH2, SF3B2, FOLR1, PFDN5, BIN1, BMP6, OR52B4, ARHGAP42, SRPRB, PYGO2, IMPACT, USP10, DLG1, LMBRD1, MTHFD2L, THPO
Column: pone.0200003.s006.txt--Unnamed_1387

Genes (57): GP1BB, GLS, NDUFA13, MCIDAS, PRKAR1A, UBA6, YWHAB, MTREX, SH3RF1, ARL4A, CERS1, MITF, PHIP, HNRNPA1, ISCU, PHF12, PFN1, TSR1, PLN, YY2, PTPRG, IFT46, ST6GAL1, PTEN, PTBP3, HAP1, GSN, TXNIP, LGI1, MAGT1, NCOA6, IKBKE, ZC3HAV1, PANX1, PYCARD, AKAP5, MRGPRX4, CNOT6L, HLA-E, POLDIP3, WNT2, CSH1, ATP8B1, INKA1, CCL3L1, CHUK, RANBP1, OAS2, SMAP1, ERFE, RET, CSF1, F7, TIMMDC1, CNPY3, HM13, KIF1A
Column: pone.0200003.s006.txt--Unnamed_1388

Genes (56): SERPINF2, YKT6, SCG2, SMC4, SKAP1, DRD2, CERT1, ANG, RP1L1, ZNF488, PLA2G2D, TREM2, KIT, SLAMF1, CRK, DCUN1D2, MED30, YWHAZ, ELMO1, SOAT2, ZEB2, SEC24C, SH3BGRL3, TNFAIP8, CNR2, NPAS3, ST3GAL1, CHRM2, OR56A4, TRAF6, CHRNA7, ADAM2, FIBP, DDX60L, EDNRB, CCHCR1, SNX21, LACTB, LHX2, FAF2, FOXD3, RPS26, CDC123, CHD3, ADRA2A, AGO1, UBA52, TNIP1, ERCC3, PRKAR1A, RIMS1, KDM1A, MSTN, EPHX2, ADRB1, PRKAR2A
Column: pone.0200003.s006.txt--Unnamed_1389

Genes (57): SMAD7, HMOX1, HMGCR, OR2AK2, CCBE1, FER, PTPN5, ZYX, GSN, SLC25A38, SPPL3, ALB, ATP9A, ZDHHC11, CTNNB1, MAP7D2, EEF2K, NCAN, ZCCHC17, MEF2B, TNFRSF6B, CRHR1, LIMK1, APOB, PSMD3, DCUN1D5, PCSK1N, CTDSP2, PROCR, AARS2, RRP7A, TBX20, IL1RAPL1, ENTPD5, LCE3B, CDK4, SETD6, DLG4, ATF6B, HOXB1, MACROD1, ADCYAP1R1, SLC27A5, DVL3, HESX1, GIP, RTCB, POLR3C, PIK3AP1, SOX10, DVL2, TIMM44, OR4F17, OR8G5, PKD2, KPNA1, TRAF2
Column: pone.0200003.s006.txt--Unnamed_1390

Genes (57): CCR10, FSHB, PLXNB2, SP1, ZEB2, PPM1F, CILK1, SHC3, GOLM1, IRAK3, KRT13, SOX4, PRKCZ, TLE5, TACR2, ECM2, TIMM10, PKP2, ARHGEF5, ATP6AP2, AKT1, RPS6KA4, PDCD6IP, FGFR2, GCLC, MAP4, DMRTC2, KIDINS220, DYNLL1, PIK3C2A, OLIG1, KGD4, DTYMK, ESRRB, ACTN2, MTMR2, FBXW7, LPL, SH2D3A, CEBPE, TK2, H3C6, FKBP4, GSTM4, OR10G6, TTLL4, IKZF3, PSMB9, FADD, MACROH2A2, LPAR1, PCM1, C1S, SURF6, DCUN1D2, SENP2, ALG5
Column: pone.0200003.s006.txt--Unnamed_1391

Genes (57): PSMD10, FBXO2, PPOX, AMDHD2, ATF7IP, SIK2, CASP8, OTUD7A, G6PC2, KCNQ1, WNT7A, WASF1, JCHAIN, BMP4, SPTAN1, DNMT3B, DCUN1D5, PRMT6, ZP3, ARHGDIA, CX3CL1, TP53, TULP4, DARS1, RAB31, MAGEC2, SPMIP6, HOOK3, PPP3R1, CLCNKA, PLCL2, NTRK1, PRODH, OR4K13, COPE, BICDL1, HOXA1, ESRRA, POU5F1, CHMP6, DENND5A, NUP153, PICK1, ZNF326, KDM3A, IL26, RTN4RL2, KLF9, EPHA10, CCT8L2, RYR2, MT2A, PAK1, EGF, AIF1L, KDM5B, GDF7
Column: pone.0200003.s006.txt--Unnamed_1392

Genes (56): STAR, TRDN, PLPP2, RPS3, WLS, DNM1, SBDS, CARD14, PPM1B, MTCL2, KRIT1, OTX2, GUCY2D, SCIMP, CNBP, ECT2, SNW1, HSPA8, ARPC2, PTK2B, TULP3, IL12RB1, OR2S2, CGNL1, FSD1, TRIM34, PPP2R2A, POMC, EIF2AK2, PPARGC1B, CREM, EPHA6, EDAR, AP1M2, UBE2J2, LDLRAP1, WASHC5, KDF1, LMAN1, AQP1, PRICKLE2, DEK, MAGEC2, MYOD1, ZNF354B, PPL, BICDL1, ACRBP, LYPLA2, ZBTB38, RAB3IP, EMID1, IL1R1, MAGI3, ARAF, TRIM31
Column: pone.0200003.s006.txt--Unnamed_1393

Genes (57): PPP1R12A, OR4K2, CCN5, CHRND, RFC4, MAGEA2B, FGF19, KRTAP21-2, EML1, PDCD1LG2, SLC25A39, SORT1, WNT3, AP4M1, SEC22C, CNIH2, NDUFA13, ACO2, GFPT1, NF1, HDAC3, ACMSD, PPFIA3, P2RX5, ANGPTL3, GSDMC, TMED10, AXIN1, SRSF6, RPLP1, CDC5L, APAF1, CD160, STRADB, HECTD3, EHD3, VPS26B, RETN, SYCE3, LTA4H, RGS9BP, KATNA1, HMOX1, SRC, DAB2, MID1IP1, KCTD3, TFAP2B, IRAK2, IGFBP5, PLCB1, HOXB4, PDE4D, DMTN, NPAT, PKNOX1, DRD3
Column: pone.0200003.s006.txt--Unnamed_1394

Genes (56): PDPK1, ERRFI1, TRIP10, FZD7, JUNB, REN, COL4A6, MAGEA2B, CFH, RHBDF2, IL17A, NGFR, MED21, SLC34A1, ARSA, BTRC, CHMP1A, PPIF, NRBP2, SLC16A6, CFTR, ITPR3, CHAC1, NFATC1, EIF2B3, POU2F1, PNP, RFTN1, NTN1, NOD1, CHD9, GMFG, DNAAF1, PRAMEF6, AMOT, CYP4B1, GREM1, HTRA2, LONRF2, RGMB, CRYM, HEY2, EARS2, NTSR1, PDE4C, PLAG1, DHCR24, KIT, BRAF, ITK, TAS1R3, TRABD2A, SALL4, ENG, ZBTB1, S100A1
Column: pone.0200003.s006.txt--Unnamed_1395

Genes (55): IDH3G, ZCCHC24, TNFRSF18, BCL2L14, CNGA4, STMN2, MAL, ITGB7, EMP2, DLG2, SNRPB, CLIP2, ZNF268, MMP1, TOMM34, CXCL14, DMAP1, PPIE, LRRTM2, TRPS1, PSMA8, PODN, BCL3, DEAF1, CCL15, GBP4, RPS6KB1, PECR, PRDM13, IFNA13, DPP4, HLA-A, CBX3, CX3CR1, TAOK2, NEDD4, THBS1, KIF18A, RGS12, SMAD3, SRSF4, GTF2A2, PTPRQ, FUT2, NCOA4, MOS, SPX, GPX1, HOXA9, SKIL, HSD3B1, FOXD1, TMEM203, PSMC2, PACS2
Column: pone.0200003.s006.txt--Unnamed_1396

Genes (54): ESR1, GDNF, GCK, RNASEH2B, PSMA1, CCT8, ATG7, ACTC1, CDKN2A, PDGFRA, SOX9, BAMBI, NUP153, CDK9, F9, MRC1, GPM6A, VIM, RAB24, GSK3A, STK3, CSK, CASP1, TLR1, ATP11C, SELENOS, STAT5A, TXNDC9, MOV10L1, RHEBL1, PEX13, HMGA2, HDAC2, SMURF1, MAPK7, ADM, PPP1R2B, IRF1, TSPY1, PLET1, FGR, ARHGAP39, EDA2R, STK25, MST1R, JUN, TBC1D16, WASF2, H2AC4, LILRB1, THRAP3, SLC24A1, SLC11A2, ARG1
Column: pone.0200003.s006.txt--Unnamed_1397

Genes (54): NLRC4, FKBP4, GPM6A, VIM, URI1, MYG1, EIF4A3, DDR1, KLF7, CHRNA4, DLG1, RTN3, PLK3, EID1, ALX4, TOMM6, KLK7, H4C9, APOE, WNT9A, HCLS1, DDX3X, ADCY3, AP1AR, FASLG, PSMD6, PCDHB15, HEY2, FBXW11, BMP6, DEFB104A, SOHLH2, EGR1, SLC9A1, CYP26C1, SEC31A, ICAM1, SRPRA, PCBP4, PIP, IFT172, MRPL3, RNF19A, CA8, BGN, IGF1, STN1, HINT1, IFNAR1, PTPN3, RAB35, MC3R, DNAH1, OR9G4
Column: pone.0200003.s006.txt--Unnamed_1398

Genes (54): NFKBIB, NPRL3, LRP1, AGR2, POU5F1, GRIK2, CD40LG, RABGGTA, FLT4, PSME1, WDR19, ARHGAP18, CFTR, GPM6B, PRMT5, OR10G4, EPGN, PLP1, DIRAS3, JAK3, PRDX4, EIF1, PLCG1, HTRA1, KIT, BCAP31, TRIM6, MNS1, GOLGA7B, TUBGCP6, ZNF224, ARHGEF15, CHCHD5, PRMT1, PSMB1, PLA2G1B, ZSWIM6, GALK2, CEP192, ITGB1, MPHOSPH9, PSRC1, JUN, EIF2B3, LEF1, TRAF7, TRIM71, TSHR, IRAK1, CPS1, CELA3B, CCNT2, PAX1, BMP5
Column: pone.0200003.s006.txt--Unnamed_1399

Genes (53): ATP2B1, ACTR1A, LGR4, SMURF2, BCLAF1, HR, PYGM, TFIP11, LIN28A, PRKD3, ZNF304, LIMS1, RYR2, ATRIP, TRIM37, GUSB, LRP5, HSF1, AGTR2, C6orf89, ERLIN2, AP1M2, NEURL1, SORCS1, CD27, CDH2, TERF2IP, DCUN1D2, TIAL1, IRF3, WIPF3, KYAT3, PSMB11, PSMA6, NDP, ATXN2, CXCL2, VASP, STK3, ANGPT1, RPL36, SLC33A1, BMPER, CTSE, BLOC1S3, CNGA3, THRB, PSTK, ALPP, TLK2, ARC, TCF3, FGF5
Column: pone.0200003.s006.txt--Unnamed_1400

Genes (51): ZNF675, RICTOR, MMP17, DRC4, CCDC85B, GATA2, IRF6, ADA, RNF152, NRXN2, DCUN1D5, CISD3, TUBGCP2, LRRC4B, BCR, PAK4, KCNQ3, MLF1, ANKRD54, GNRHR, OSR2, PLA2G2F, BCO2, GAL, NGF, LRRC70, SAMD4A, P2RY12, F5, ABL2, CCAR1, CDC45, PIK3R1, PDGFB, GDF10, TNFSF15, ARTN, KAT7, RPL12, ACSF2, NR1H4, ZBTB16, TSPAN8, ACTN1, PSMC2, RAB3GAP1, COL3A1, KLF5, PLAAT4, ZNF423, EPO
Column: pone.0200003.s006.txt--Unnamed_1401

Genes (52): MID1, CDK7, ENDOV, CLIC4, LYN, SOS1, NKX6-2, CCL22, PSMB11, SEC22A, LRP5, STK17A, CCR7, PBK, SLC35G2, UGT1A1, SIRT2, H4C13, QRFPR, CRTAP, SOS2, CD109, STAT5B, TSPAN33, SPP1, FN1, CALR, CCND1, B3GAT3, TLN1, RPS27A, CNTFR, IL36G, RGL3, S100A8, HMGA2, NCS1, AGPAT4, FBP1, KLF10, COL4A3, ARNT, OR2I1, USF2, FOXD4L6, TTLL8, GRM3, DOP1A, COL4A1, KCNG1, WDR72, CAB39
Column: pone.0200003.s006.txt--Unnamed_1402

Genes (52): PSMB6, KIF19, ACAP1, KIFC1, IL2, ADCK2, PLA2R1, CASQ1, EIF2B1, CD81, MYO1C, NOG, CAP1, IFNGR2, ERO1B, PGS1, SOX2, HLA-C, RAF1, MESP1, ARL8B, PPARG, NPY5R, BTRC, NEK4, CAMK2A, EDNRA, BRCA1, MYO5A, NANOS3, GUCA2B, NKX3-1, GAK, PIK3C3, MST1R, RAB11FIP3, MAPK12, KYAT1, NUBP1, FN1, BMPR2, TRIQK, PRKN, TNFSF14, STX3, PABPC3, VAV2, NTRK3, PPFIA4, HEYL, CAV3, LGI1
Column: pone.0200003.s006.txt--Unnamed_1403

Genes (51): UBE2A, CSPG5, DAXX, PILRB, TXNRD1, TOR1A, CAMK1D, BRAF, DSCAM, NEK10, GLUL, SYP, CAPRIN1, LRRC70, RTRAF, EDA, POLR3H, ADORA2B, AP1S1, RPS6KB1, GCNT2, HMGCR, CDKL2, GPD2, SCN2B, IFNG, ELK4, ABCB6, CREB3, EGR3, NEK11, P2RX7, HES1, FOLR1, AP3M1, CHI3L1, KCTD9, ABCA7, NUCKS1, CPN1, CCDC81, ASH1L, GATA1, SNRPG, WDR75, CXCL8, KLRF1, DYRK2, HRC, NAA38, AGER
Column: pone.0200003.s006.txt--Unnamed_1404

Genes (50): VASP, SGSM3, NEUROD1, CRIPTO, TRIM71, PRDX3, SLC44A3, PPP2R1A, RASGRF2, GBA1, NAMPT, KPNB1, ACKR3, TRPC6, ILDR2, GBP7, GHSR, ZYG11B, CYB5R4, USP20, FANCM, GATB, FGF4, ASXL1, TGFB1, BRCA2, REEP6, ASF1A, FES, DUSP10, BRCC3, PPP2R3C, DUSP1, DYNLT1, ACTG1, VPS26B, ENPP1, DLX5, AXIN2, NGF, H4C5, WDR44, SLC24A3, FOXF2, YIPF6, GAMT, AARS1, EVPL, RAP1GAP2, EPHB2
Column: pone.0200003.s006.txt--Unnamed_1405

Genes (50): EXOC7, ATP8A1, RRN3, CALCB, MCAM, WNT16, TIMMDC1, REEP2, SET, TBXT, CEBPG, UBE2G1, SMAD7, PLEKHA1, RANBP1, SYN3, NPC1L1, PIPOX, HDAC9, MERTK, PRAMEF10, SERPINB3, MAPK8IP1, AP5S1, GOLGA8G, GRIN2C, SPRY1, KLF12, WT1, DHX33, APP, SDC2, ARL8A, MALT1, PPA2, NPS, PPP1R3C, RAD51, SASS6, WWC1, CDC50A, SCARB2, TMEM9B, TRIM67, SLC39A2, WNT2, SPCS2, CDK12, C1QTNF1, PPP3CA
Column: pone.0200003.s006.txt--Unnamed_1406

Genes (50): BRD7, SIRT1, GATA3, HCK, AOX1, OR10T2, C4BPB, PAN3, ATP1B2, NOTCH1, FLOT1, CORO1C, DPPA5, MC1R, EGF, FANCI, DERL3, TRAPPC2L, RASSF9, TRERF1, MLKL, DGKG, PPP1R15A, OR2T12, GCN1, HES5, CD34, ADORA3, DRD3, RMDN3, PCNT, DLG1, ACTA2, NKAP, WNT1, MARK2, CXCR4, CTRB2, RAB6B, RGS22, USF1, SATB1, DGKK, PRPF19, PLEKHB1, GIP, TRIM22, KCTD19, PDCD5, ATF6B
Column: pone.0200003.s006.txt--Unnamed_1407

Genes (48): KLHL41, PINK1, MEFV, KRTAP20-3, RASGRP1, SNX6, FAP, UTS2, LDHB, IKBKG, LIG1, PHB1, SNX25, EXOSC5, MLIP, GCN1, FGFR2, GABARAPL2, POLR2G, HEY2, UTS2R, WNT3A, DDX3X, PACSIN3, FHOD1, CASP1, RHBDD1, RUVBL1, SHISA5, PDPK1, OPRL1, FBXO22, AMBRA1, PLXNB1, SOST, UMPS, NEBL, PRKCB, ARID3B, PACSIN1, HMGB1, DHX29, GUCY1A2, RGPD8, KLB, F2, LIF, PRCP
Column: pone.0200003.s006.txt--Unnamed_1408

Genes (50): CDC25B, GCG, TNFSF11, OR2AT4, IKBKG, GDF15, C8orf44-SGK3, DMBX1, PPP1R15A, PDCD4, TMIGD2, SQSTM1, CREBRF, CLN5, INSR, FLOT2, RXFP2, NFIB, HMGA2, TMF1, DUSP26, NECTIN2, NCK1, CLEC4D, KCNAB2, ATP6AP1, CCL18, TRIM9, ADGRB1, TADA2A, TRPV4, SLC7A2, GPR22, TBC1D17, WNT5A, RHBDD1, ATP5IF1, REG3A, SFRP5, KGD4, RAB10, DSEL, RLF, RHOBTB1, PPP1R12B, NANOS2, PCP4, ALDH1L1, MUS81, AKTIP
Column: pone.0200003.s006.txt--Unnamed_1409

Genes (50): PDAP1, ZNF431, PAF1, KIF11, CAND2, CCL15, PKD2, PSMD12, LIMS1, CCNE1, IKZF3, PAK5, SYTL2, ITGA2, APOBEC3F, APOBEC3A, PREX1, IL25, SFXN5, VCAM1, BCAR3, FABP1, AKTIP, FLOT1, USP33, NKX2-2, LIPE, TACR2, NUP88, GNRH1, GCK, NPY2R, LBH, TWF1, CDK2, PSMF1, PODXL2, CALM3, DBN1, BIN3, PDE5A, ARFIP2, CRNKL1, MRPL53, CCL2, SKAP1, ANG, CARD9, HEPACAM, RBM18
Column: pone.0200003.s006.txt--Unnamed_1410

Genes (49): PDLIM7, LSM4, NR1D2, PTPN13, PIH1D1, NR4A2, MGST2, WASF1, IL22RA2, GJA1, TLR3, PMP22, SMARCA1, CHGA, OR4K14, MRGPRX2, DLG1, MYH6, PANX1, NEDD4L, KLF9, LONP2, DSTYK, TMEM150A, BATF, KLB, RLBP1, ABCD4, GRXCR1, CTU2, HLA-DQA2, PTPMT1, TNK2, MMP20, CDK6, FXR2, RBSN, RAB34, IFNE, MX2, ARG1, DEFA1B, CDH2, GMIP, SERPINF1, KEAP1, BCAR1, NLGN2, HSP90AB1
Column: pone.0200003.s006.txt--Unnamed_1411

Genes (46): ETNK1, GNG12, BIRC2, CALM3, CCL7, ARHGAP18, VTCN1, IL22, CCL15, TNFRSF10B, NOX5, AQR, LMNA, BECN1, NUP153, TUSC3, DGKI, FZD5, FABP3, ZNF136, MAVS, VN1R2, ENTPD6, DCP2, ARL6, CLEC4E, POR, ZFAT, IFITM2, MBL2, CCL18, MAP1LC3B, AP2A1, PTP4A1, IL5, OSGIN1, RNASEH2B, ZP3, UBP1, ZNF536, RPL31, FGF8, MUTYH, HTR1B, P2RX4, CHEK2
Column: pone.0200003.s006.txt--Unnamed_1412

Genes (50): NPR3, CHMP1A, SNX1, BCL11A, C8G, APOC2, MDFIC, VPS39, SAC3D1, CDKN1B, CCDC22, PRAMEF11, SYNJ2BP, PROS1, TPH1, CD226, P2RX4, PARP1, RIPK4, STRADB, UVRAG, FLCN, PLSCR1, HTR2B, PSMC1, PLCB1, RB1, RPS6, PPP1R35, PDK2, NOS2, SLC52A3, MAP4K2, FGF5, DYNC2LI1, EPCAM, NEK4, HLA-DRA, CXCR3, PTPRC, JUNB, VRK1, BFSP1, STK24, PRKCA, F10, SYCP2, DSTYK, RPS6KA5, IFNA8
Column: pone.0200003.s006.txt--Unnamed_1413

Genes (50): NRBP2, PSMD13, USP10, WRN, TGFBR1, UBE2G2, SMO, IKBKB, RAB3IP, CFL1, H2BW2, RTF1, CCT2, PILRB, E2F4, MYZAP, RAB34, SIRT1, AFMID, DDX54, LAMTOR2, FASTKD1, STAG1, KRT19, APLN, IFNA2, LENG9, BCAR3, SLC9B2, GALR1, MBD2, SLC6A14, OR2A1, HCN4, FBN1, LPAR6, PGAP3, HLA-A, KIFAP3, OGDHL, SEMA7A, THRAP3, LDHA, NRL, TRAT1, LACRT, MSX1, RPS3, PSMA4, CALM2
Column: pone.0200003.s006.txt--Unnamed_1414

Genes (48): OSM, OPRD1, DDX5, TNFRSF14, MON2, TRIM24, MTHFD1L, TAPBPL, TNF, TERF2IP, DOK7, TAB1, FAS, CDK5RAP3, CDKN2B, LATS1, TYRO3, PDE4DIP, STRADB, RILP, CAPS, NKX3-1, RAB41, EBF2, CMTM5, SMAGP, CBARP, SLC5A2, TALDO1, BAG5, CEP120, HYDIN, GRB2, CPEB3, CASP8AP2, COX5B, PNP, LOX, ALX3, RTN4R, PDX1, CYLD, HNRNPL, MYO5B, RRP1B, GGA2, BGLAP, NEK3
Column: pone.0200003.s006.txt--Unnamed_1415

Genes (48): NACC2, RAB23, CETN1, THNSL1, AP1M2, OR6C4, MAPK10, GK5, HPCA, ZFYVE16, TPD52L1, KCNE1, TGFB1, H2AP, PSMA5, ADORA2B, CRK, KCNH2, TRPM8, TPTE2, NDUFC1, CRMP1, TRIP6, CLU, E2F7, ECSCR, MT3, CD300E, SRCIN1, GNAS, ADPGK, SELENON, KIF20B, AMBN, POU4F3, CLCN3, TNFSF10, KLF15, ADAMTS1, JAK2, ACTN2, IL1B, BMPR2, TAAR8, SUZ12, HHIP, HGF, OR3A1
Column: pone.0200003.s006.txt--Unnamed_1416

Genes (49): SGK1, ARRB1, RHOD, CFLAR, CAPRIN2, H4C14, TAS2R8, PILRB, WDR46, CASP2, PIP4K2A, TBXA2R, TSPYL2, ALDOC, RPL12, RGS10, TAS2R4, RAB3GAP1, CD209, CYP3A5, HLA-DOA, NSMCE3, CNIH4, RYR1, VASP, AGAP3, CTNS, HADHB, PIP5K1C, PTGIS, C1QTNF1, SMARCA4, OR56A1, CYBB, FMO1, BPNT2, ZC3H12A, LEP, ID2, TGIF2, UBE2L3, CCT2, SELE, MRPL30, PRMT2, PI4KB, TGFBR3, ATF2, IL3
Column: pone.0200003.s006.txt--Unnamed_1417

Genes (50): WDR77, GUCY1A2, PPP3R1, CALM3, ZC3H8, APOO, SMAD1, MUC19, C8A, EZH2, ADM, KIF18A, LIN28B, FOXJ1, ZNF85, TP63, PKN2, CUL7, CYP1A2, HAVCR2, LRP4, SMURF2, FFAR3, GDF10, NFKBIB, FITM2, MTHFD2, ZNF346, IL31RA, TRAK2, CBLN1, MC1R, P2RY11, XRCC3, PSTK, RASGEF1C, AKAP6, MAST1, FLACC1, RAB10, PYGO2, MKKS, FBXO31, GATA4, CASP5, ADCY4, ACE2, RNF20, KLHL22, VPS26B
Column: pone.0200003.s006.txt--Unnamed_1418

Genes (49): ZBTB18, PIK3R2, STK32C, RGS18, SEMG1, TSC2, PLA2G4A, MYSM1, AKAP8L, SULT2A1, NAMPT, HIF1A, ZNF580, CCDC22, DCTN2, OCIAD1, CREB3, NMUR1, FERMT3, FUT9, CCL26, DSTYK, NECTIN2, BMP8A, NKX3-1, OBSL1, HELT, AURKA, LMNB1, STAT1, RAB44, ARAP3, CD46, PYDC1, IFT22, DLGAP1, ACTN2, SPINT1, GPR33, RAB6B, HAS3, CCN2, CTBP2, TBC1D10C, MCTP1, GLUD1, KDELR1, CLEC1A, RAPGEF3
Column: pone.0200003.s006.txt--Unnamed_1419

Genes (50): PSMA4, RASGRP3, MLX, OR5W2, ARHGEF4, HAUS1, TAOK2, GABRA2, DDX10, TAC1, FN1, NUAK1, RAB11A, C4BPA, DUSP26, CDH3, PPP1R35, PTPN12, HEYL, TAS2R46, TRAF6, ZDHHC22, EIF2S1, KRT74, MAPK1, NFKBIA, PLPP7, SNX17, DUSP15, PCDHB12, JUN, SLC25A33, ITGA8, MAP3K7, SLC8A1, GCH1, ABHD6, UGT3A2, DIXDC1, SSTR3, PA2G4, EDN3, UBE2I, PTPN6, GLP2R, BANK1, LAMTOR5, PHF14, KIF21B, BDH1
Column: pone.0200003.s006.txt--Unnamed_1420

Genes (50): TCIM, PKMYT1, ARHGEF16, TWIST1, ITGA2, ATRX, NFAT5, ACOD1, MYO19, ODAM, PPP1R9A, DAB2IP, MTIF2, RBM4, MUSK, ADH5, CDK5RAP2, ITPR3, AKT1, NKX2-3, ATP6V1C2, GRIN2A, GPR42, CD101, NTN3, DERA, SLC15A2, REG3G, CNOT6L, BBS2, HOXD3, MEIS2, DPYSL2, KRT6A, KLB, MCM7, PIGA, STMN1, PSRC1, GPC3, PRKD1, UCP3, C7, PML, P2RY1, KLHL7, ITGA5, GAR1, CDC73, CCL7
Column: pone.0200003.s006.txt--Unnamed_1421

Genes (50): HNRNPUL1, CBFA2T2, ATP8B2, SIAH2, RABGEF1, SFRP2, CCL16, WIPF3, CTSH, NLGN1, ZNF281, CCL5, POLR2D, ENAH, NUP88, KRT2, NGF, CLIC6, CRTC1, SNX18, PDGFA, CDH5, ARIH1, ATP6V0A4, FASTKD1, FXN, SH2D3A, LIMD1, RANBP2, LRP8, WNK1, DDX31, RPS13, SLC18A2, PPM1F, NDUFA10, ETV4, KAT8, NF1, GDF3, BCAR3, EAF2, CCL23, CSAD, GDF11, KIFC3, FBLN5, CXCR2, LATS1, BATF
Column: pone.0200003.s006.txt--Unnamed_1422

Genes (49): PDE1B, MRPL34, PRKN, PDE2A, RNF128, RAC1, TOP2B, CDKN1B, TINAG, SART1, WNT11, CENPM, CACNA1S, ETV7, GNAO1, FUNDC1, TBC1D17, YWHAH, CDKN2A, TPD52L1, ARHGEF26, CKAP2, RGCC, IL1B, LATS1, EIF4A3, PDK1, SNAI2, NRXN1, DLG5, ID2, ABHD12, ADCY10, PTH, EPB41L2, NKD2, SLU7, GMFB, BRAF, GDF5, CSF2, LPAR1, CHST15, MEN1, ENDOG, PSMC5, ZP3, IRS1, DLX5
Column: pone.0200003.s006.txt--Unnamed_1423

Genes (50): SRF, SSH1, ODF2, FGF9, SETX, OR52A5, SMPD1, FAS, NUP85, SLFNL1, GATAD2B, UBE2B, YTHDF1, RBSN, TUBB, OPA3, CDC25B, MAP2, KRT18, TLR5, RBBP8, RASD2, STX19, ZIC3, NPM1, ANGPTL8, ELP1, RELA, TAOK2, PLCG2, MYO9A, SHC1, GNPTG, CFAP52, AVPR2, PHETA1, RPS6KB1, XCL1, GPR161, NME2, IL5RA, ZDHHC14, CD83, UPK1A, SLC6A3, KIF26A, DDX3X, CARD11, DEFB106A, CCL18
Column: pone.0200003.s006.txt--Unnamed_1424

Genes (49): GPR12, FXYD1, NMT1, SLK, ELP3, GBA1, TBC1D8, HIBADH, HTR3B, BMP3, CCL16, ADAR, OPRD1, TMBIM6, MTMR2, SIVA1, HCLS1, MEIS3, FREM2, RPS3, HFE, ADAMTS18, USP7, NR4A1, MTDH, TEKT5, TNFRSF8, OAS1, JSRP1, CCL22, SYT1, OTX2, GABRQ, CAMK2D, DMD, CSNK1A1L, SPATA7, NOS2, TSSK3, RPRD1B, MRPS27, ABAT, BUB1B, POLM, ZNF74, GABPA, MCM7, PSMB3, CRYBA1
Column: pone.0200003.s006.txt--Unnamed_1425

Genes (49): MBD2, IQGAP3, S100A9, MUC17, CCN2, CRB1, NUBP2, SLC25A43, SDCBP, EIF2AK3, DNAJB6, PLCB1, KLHL27, SLC18A1, DRD2, ARG1, CXCL1, SLC38A9, NLRP3, PCBP4, PYDC1, RASGRF2, NPFF, SYNE4, PRICKLE1, HOXD9, TNMD, ACACB, PLK1, ACYP2, RAB11B, CD36, ABCE1, NXPH3, CEBPA, BDNF, HMGN2, SNCA, NLRC3, YIPF4, ACSL5, AGO1, CMC4, HES3, GADD45B, ETV5, OR2M2, RABGGTB, SCLT1
Column: pone.0200003.s006.txt--Unnamed_1426

Paper: PMC6049916 (part 140 of 145)
